Paper: PMC12862286
Gene lists read by software from the paper's tables and supplementary files (Rummagene). Names were converted to human gene symbols, whatever the organism studied; row order is not kept.

Column: FSB2-40-e71517-s003.docx-0-Gene
Genes (90): S100A8 ANG SOD1 PSMB8 ACTB B2M METTL4 CCDC159 MYSM1 SHMT1 KRT25 H4C1 SELENOP POF1B CCT5 LUM TXNL1 CENPF FH FN1 ENO1 PROC HSP90AB1 F13A1 NICN1 ADH6 ACTG1 ITIH2 ACTBL2 MYL3 PSMB2 DHX30 ADH1B TKT GATM HGFAC AKR1C3 KRT84 ECI1 RCN1 KLKB1 C9 PI16 PLGLB1 AHSG CDK5RAP2 EP400 SERPINB1 ECM1 C6orf141 CDKN2C LDHAL6A KRT16 HBB SVIL MMP2 MRTO4 GLUD1 LILRB1 CTSG FCN2 HRG GSN FABP1 LRG1 LDHB IGFBP2 ITIH1 SAP30BP HBD CLEC3B PDPK1 ADH1C PPIA PCK1 KRT77 BHMT2 RDX USP8 MB PROCR SFN PPFIA2 KNG1 CALML3 KLK7 NUCB1 SCAF11 HELT TRIM40
